Paper: PMC8572882
Gene lists read by software from the paper's tables and supplementary files (Rummagene). Names were converted to human gene symbols, whatever the organism studied; row order is not kept.

Column: main.nxml--Gene
Caption: and 60S ribosomal protein (RPLP0). Primer sequences used in RT-qPCR analysis are presented in **Table 3**  Gene-specific primers used for the analysis of mRNA levels using real-time quantitative polymerase chain reaction (RT-qPCR)CaSRTRPV6TRPC1CaBP-D28kPMCA1NaPi-IIaNaPi-IIbPiT-1PiT-2XPR1ZO-1CLDN-2CLDN-12CLDN-16VDRACTBEEF2GAPDHIPO8RPLP0
Genes (12): IPO8, TJP1, GAPDH, EEF2, ATP2B1, RPLP0, ACTB, VDR, SLC20A1, TRPC1, XPR1, TRPV6
